Source: Rummagene, which extracts columns of genes from supplementary tables. Genes are given as human symbols even where the study used another organism, and not in the table's order.

Genes (58): ST6GAL1 FZD7 TMEM131L JUN IFRD1 IER5 TSC22D2 PER3 TRPM7 ZC3H12A C19orf12 CCN1 PPTC7 LPL XPO4 USP36 MT1H OTUD1 MT1X TRIM45 HDAC9 JOSD1 PDGFA PDK4 FILIP1L GTF2IRD1 ITGB6 MT2A SMAD7 GADD45A RAET1E SEMA6D HS3ST5 TNFRSF1A TXNDC11 PDE4D DIAPH1 CHMP1B NR3C2 GADD45B SLC39A14 NAP1L5 SLC12A2 NR1D2 MT4 SPRR2A ALPK3 IRS2 POR PIK3IP1 ATF3 APEX1 CPEB3 ARHGAP18 PPP1R15A FCN3 DORIP1 ACTB
Column: Table4.XLSX-supplement_table_4_women_biased-women_biased_genes
Caption: Click here for additional data file

Genes (110): CEBPB HCAR3 SNAI3 TENT5C CDS2 FAT4 DDIT3 TEX12 TBC1D8 CNTNAP3B THBD NUDCD2 GEM SLC28A1 TET1 OMG CDKN1A OR5K3 FUT7 TLE3 SOCS7 KLF6 PHC2 CC2D2A MAP2K3 CD58 STARD9 RRAGC EEIG1 ZFP3 PWWP2B HEY1 PLEKHG1 USF3 PLXNA2 RHOJ ADRB2 KLHL21 CHST15 NOCT SLC15A4 MYH10 RTN4RL1 STRIP2 RHOBTB2 SLC25A30 PKD1L1 ACTN4 ZMIZ1 ITPRIP TXLNA TAOK2 AADAT PODXL PIK3R3 SH3BP5L VGLL2 CISH MRTFB SLC25A18 ZDBF2 CENPO RASD1 PDZD2 TRMT2B MYO10 AGPAT2 TBX3 ANKRD9 ANGPTL2 STC2 TANGO2 SMAD3 SOX4 UBA7 BCAS4 NKX2-2 TOB1 EIF2AK3 BMP5 SAMD13 FLCN NHERF2 FAM110B IER3 PPFIA4 CSF3 KLF3 DOK7 KLF10 SNN TBC1D19 GPR157 SH3GL1 CNPY1 CETN3 PWWP3B ZCCHC8 MKNK2 PERM1 RNF125 SLC11A2 SRA1 ABHD2 PRODH ZCCHC2 PI15 CES3 SMG8 CORO1C
Column: Table3.XLSX-deg_Set_1_uniq_127-men_biased_genes
Caption: Click here for additional data file

Genes (28): ST6GAL1 JUN SEMA6D APEX1 PPP1R15A HDAC9 ZC3H12A RAET1E PIK3IP1 PDGFA POR USP36 PDE4D SLC39A14 XPO4 SLC12A2 TNFRSF1A ACTB PDK4 LPL ARHGAP18 PPTC7 HS3ST5 PER3 SMAD7 FZD7 TRPM7 TRIM45
Column: Table8.XLSX-MF-Genes
Caption: Click here for additional data file

Paper: PMC9315096
